Paper: PMC11979894
Source: Rummagene, which extracts columns of genes from supplementary tables. Genes are given as human symbols even where the study used another organism, and not in the table's order.

Column: crc-23-0460_tables_s1-s3_suppst1-st3.xlsx-Table_S1-Gene
Genes (1545): A1BG, A2M, A2ML1, AAAS, AACS, AARS1, AARS2, AARSD1, ABCC1, ABCD3, ABCE1, ABCF1, ABCF3, ABHD11, ABHD14B, ABI3BP, ABRACL, ACADM, ACAP1, ACAP2, ACAT2, ACIN1, ACLY, ACO1, ACOT7, ACOT9, ACP1, ACP2, ACSL1, ACSS1, ACTL6A, ACTN1, ACTN2, ACTN4, ACTR2, ADAR, ADH1B, ADH5, ADIPOQ, ADNP, ADPGK, ADPRHL1, ADPRS, ADSL, ADSS1, ADSS2, AEBP1, AGL, AGO2, AGRN, AGT, AHCY, AHNAK, AHSA1, AHSG, AIFM1, AIMP2, AK2, AKAP12, AKR1A1, ALB, ALCAM, ALDH16A1, ALDH18A1, ALDH1A1, ALDH1A2, ALDH1B1, ALDH1L1, ALDH3A1, ALDH7A1, ALDH9A1, ALDOA, ALG14, ALMS1, ALYREF, AMBP, ANK1, ANK2, ANKRD22, ANKRD28, ANP32B, ANP32E, ANPEP, ANXA1, ANXA4, ANXA5, ANXA6, ANXA9, AOC3, AP1G2, AP2B1, AP2M1, APBB1IP, APCS, APEH, APEX1, API5, APIP, APMAP, APOA1, APOA2, APOA4, APOB, APOBEC3C, APOBEC3G, APOBR, APOC2, APOC3, APOD, APOE, APOM, APRT, AQR, ARF4, ARF6, ARFIP1, ARHGAP45, ARHGEF1, ARL3, ARL8B, ARPC1B, ARPC2, ARRB1, ASAH1, ASCC2, ASNS, ASS1, ATG3, ATIC, ATL2, ATL3, ATP1A1, ATP1A2, ATP1B1, ATP2A1, ATP2A2, ATP2A3, ATP2B4, ATP5F1B, ATP5PB, ATP6V1A, ATP6V1B2, ATP6V1D, ATP8B1, ATXN10, AUP1, AZGP1, BANF1, BAZ1A, BCAM, BCL2L13, BCL3, BCLAF1, BGN, BICDL2, BLMH, BLVRA, BNIPL, BRIX1, BROX, BSG, BTF3, BTF3L4, BUB3, BYSL, BZW2, C17orf75, C1orf116, C1orf174, C3, C6orf132, C8B, C8G, CA1, CACYBP, CAD, CALD1, CALML5, CALR, CAMK2A, CAND1, CAND2, CAP1, CAPN1, CAPN2, CAPNS1, CAPZB, CARS1, CASP3, CASP7, CASQ1, CAT, CAV1, CAVIN1, CAVIN2, CBX1, CBX3, CBX5, CCAR2, CCDC86, CCNL1, CCT2, CCT3, CCT5, CCT6A, CCT7, CCT8, CD19, CD248, CD34, CDC42EP4, CDCP1, CDH13, CDH3, CDK1, CDK2, CDK4, CDKAL1, CDKN2A, CEACAM5, CELF1, CELF2, CELSR2, CERT1, CFB, CFH, CHD4, CHDH, CHRAC1, CHST14, CHTF18, CHTOP, CILP, CKAP4, CKB, CKM, CKMT1A, CKMT2, CLIC1, CLIC3, CLTC, CLU, CMA1, CMAS, CMPK1, CNBP, CNDP2, CNOT1, CNP, COL12A1, COL14A1, COL15A1, COL18A1, COL1A1, COL1A2, COL21A1, COL28A1, COL4A2, COL6A1, COL6A2, COL6A3, COL7A1, COLGALT1, COPA, COPB1, COPG1, COPS5, COQ9, CORO1A, COTL1, CP, CPA3, CPN1, CPNE1, CPOX, CPSF1, CPSF6, CPSF7, CPT1A, CPT2, CR1, CRABP1, CRAT, CRLF3, CRNN, CRTAC1, CRYAB, CRYBG2, CS, CSE1L, CSK, CSNK1A1, CSPG4, CSRP2, CSTB, CSTF1, CSTF3, CTBP2, CTHRC1, CTNNA1, CTNNB1, CTNNBL1, CTNND1, CTPS1, CTSB, CTSD, CTSG, CUL2, CUTA, CUTC, CXADR, CYB5R2, CYBRD1, CYCS, CYFIP1, CYP27A1, CYRIA, CYRIB, DAP, DARS1, DARS2, DAZAP1, DBN1, DBNL, DBR1, DCN, DCTD, DCTPP1, DDAH2, DDB1, DDB2, DDR1, DDRGK1, DDX1, DDX17, DDX18, DDX21, DDX27, DDX39A, DDX39B, DDX3X, DDX42, DDX46, DDX5, DEK, DERA, DHRS2, DHX15, DHX30, DHX57, DHX9, DKC1, DLD, DMD, DNAJA3, DNAJC7, DNM1L, DNM2, DNMT1, DNPEP, DOCK1, DPP3, DPT, DPY30, DPYSL2, DSC2, DSC3, DSG1, DSG2, DSP, DST, DTYMK, DUOX1, DUOX2, DUT, DYNC1H1, EBNA1BP2, ECH1, ECHDC1, ECHS1, ECI1, ECM1, ECPAS, EED, EEF1A2, EEF1D, EEF1G, EEF2, EFEMP1, EFHD2, EFTUD2, EGFR, EHD2, EIF2AK2, EIF2B4, EIF2B5, EIF2S1, EIF3A, EIF3B, EIF3D, EIF3E, EIF3G, EIF3H, EIF3I, EIF4A1, EIF4A2, EIF4A3, EIF4G1, EIF4G2, EIF4G3, ELANE, ELAVL1, ELP3, EMC1, EMILIN1, EML4, ENDOD1, ENO1, ENO3, EPB41, EPB41L1, EPB41L2, EPB41L3, EPHX2, EPPK1, EPRS1, EPS8L1, EPX, ERAP1, ERAP2, ERCC3, ERGIC1, ERP29, ESRP2, ESYT1, ETFDH, ETV6, EVL, EVPL, EWSR1, EZR, F11R, F12, F13A1, F2, FABP3, FABP5, FAF2, FAM120A, FAM3C, FASN, FBLN2, FBLN5, FBN1, FBP1, FBXO22, FCGBP, FCHO1, FDFT1, FDPS, FDXR, FEN1, FERMT1, FGA, FGG, FKBP10, FKBP4, FKBP5, FKBP9, FLAD1, FLII, FLNA, FLNB, FMO1, FMR1, FN1, FNBP1, FSCN1, FTH1, FTO, FUBP1, FUBP3, FUS, FXR1, FXYD3, FYTTD1, G3BP1, G6PD, GAA, GALM, GALNT7, GANAB, GAPDH, GARS1, GART, GBP1, GBP6, GCLC, GCLM, GCN1, GDI2, GDPGP1, GEMIN4, GFM1, GGCT, GGH, GGT5, GINS2, GINS3, GLOD4, GLRX, GLUD1, GLUL, GMPPA, GMPS, GNAQ, GOLM1, GOLPH3, GORASP2, GOSR1, GOT1, GPC1, GPD2, GPI, GPLD1, GPNMB, GPT, GPX3, GRB2, GRHPR, GRWD1, GSDMD, GSN, GSR, GSS, GSTK1, GSTO1, GSTP1, GTF2A2, GTF2I, GTF3C5, GTPBP1, GUSB, H1-1, H1-10, H1-5, H2BC1, H4C1, H6PD, HACD3, HADH, HARS1, HAT1, HBD, HCK, HCLS1, HDAC1, HDAC2, HDGF, HDLBP, HGH1, HIBCH, HINT1, HK1, HLA-A, HLA-DRB1, HLCS, HMGB2, HMGCS1, HNRNPA0, HNRNPA2B1, HNRNPA3, HNRNPAB, HNRNPC, HNRNPD, HNRNPF, HNRNPH1, HNRNPK, HNRNPL, HNRNPLL, HNRNPM, HNRNPR, HNRNPU, HNRNPUL1, HNRNPUL2, HOPX, HP, HP1BP3, HPRT1, HPX, HS1BP3, HSD17B10, HSD17B4, HSDL1, HSDL2, HSP90AA1, HSP90AB1, HSP90B1, HSPA12A, HSPA1L, HSPA2, HSPA4, HSPA4L, HSPA5, HSPA9, HSPB1, HSPB6, HSPB7, HSPBP1, HSPD1, HSPE1, HSPG2, HSPH1, HTT, HUWE1, HYOU1, IARS1, ICAM1, IDH1, IDH2, IDH3A, IFI16, IGF2BP2, IGF2BP3, IGF2R, IGFALS, IGSF3, IK, IL16, IL1RAP, IL1RN, IL36A, IL4I1, ILF2, ILF3, ILKAP, INA, INPP1, INSYN1, INTS1, IPO4, IPO5, IPO7, IPO9, IQGAP1, IRAG2, IREB2, IRF3, IRF6, IRGQ, ISG15, ISLR, ISOC1, ISOC2, ISYNA1, ITGA2, ITGA3, ITGA6, ITGAL, ITGAM, ITGAV, ITGB4, ITGB5, ITIH1, ITIH2, ITIH4, IVL, JCHAIN, JPT2, JUP, KANK2, KARS1, KAT5, KBTBD11, KCMF1, KCTD12, KDM2A, KDM3B, KEAP1, KHDRBS1, KHDRBS3, KHSRP, KIAA1217, KIF20B, KIF22, KIF5B, KLC2, KLF11, KLHL35, KLHL40, KLHL41, KNG1, KPNA2, KPNA4, KPNB1, KRR1, KRT1, KRT13, KRT14, KRT15, KRT16, KRT17, KRT18, KRT19, KRT4, KRT5, KRT78, KRT79, KRT8, LAGE3, LAMA2, LAMA3, LAMA5, LAMB1, LAMB2, LAMB3, LAMC1, LANCL1, LAP3, LARS1, LBR, LCMT1, LCN2, LCP1, LDAH, LDHA, LDHB, LGALS7, LGALS9, LIG1, LIN7C, LMNA, LMNB1, LMO7, LONP1, LPA, LPXN, LRG1, LRIG3, LRP1, LRPAP1, LRPPRC, LRRC1, LRRC15, LRRC20, LRRC47, LRRK1, LSM1, LSM2, LSM6, LSM8, LSP1, LTBP4, LTF, LUC7L, LUC7L2, LUC7L3, LUM, LY75, LYPD3, LYPLA1, LYPLA2, LYZ, MAB21L4, MACF1, MAD1L1, MAGED2, MAN2B1, MANF, MAOA, MAOB, MAP1B, MAP4, MAP4K2, MAPK13, MAPRE1, MARCKSL1, MAT2A, MAT2B, MATR3, MCCC1, MCCC2, MCM2, MCM3, MCM4, MCM5, MCM6, MCM7, MCMBP, MDH1, ME1, MED1, MED4, MFAP4, MFGE8, MGLL, MICAL1, MINPP1, MKI67, MMP9, MMRN2, MNDA, MOGS, MOV10, MPO, MRPL10, MRPL17, MRPL19, MRPL38, MRPL41, MRPL46, MRPL47, MRPL50, MRPL53, MRPS2, MRPS26, MRPS28, MRPS34, MRPS5, MRPS7, MRTO4, MSH2, MSH6, MSI2, MSN, MTAP, MTDH, MTHFD1, MTHFD2, MTR, MTREX, MUC4, MUC5B, MVP, MX1, MYADM, MYBBP1A, MYBPC1, MYBPC2, MYBPH, MYH11, MYH14, MYH2, MYH4, MYH6, MYH7, MYH9, MYL1, MYL11, MYL2, MYL3, MYL4, MYL6B, MYO1B, MYO1C, MYO1E, MYO1F, MYO1G, MYO6, MYOM1, MYOM2, MYOM3, MYOT, MYOZ1, MYOZ2, NAA25, NACA, NADK2, NAE1, NAGA, NAGK, NANS, NAP1L1, NAP1L4, NAPA, NAPG, NAPRT, NARS1, NASP, NAT10, NCAPD2, NCAPG, NCCRP1, NCEH1, NCLN, NCOA5, NCSTN, NDRG1, NDUFA9, NDUFS3, NDUFS8, NEB, NECAP2, NEDD8, NES, NFATC2, NFKB2, NHERF1, NHP2, NIBAN2, NID1, NID2, NIT1, NIT2, NLRP10, NME1, NOL6, NOL9, NOLC1, NONO, NOP2, NOP56, NOP58, NPC1, NPEPPS, NPLOC4, NPM1, NQO1, NSF, NSFL1C, NSUN2, NTMT1, NTPCR, NUB1, NUDC, NUDT16, NUDT21, NUDT8, NUMA1, NUP153, NUP155, NUP188, NUP205, NUP210, NUP214, NUP85, NUP93, NUP98, NXN, OAS3, OASL, OAT, OBSCN, OGDH, OGN, OGT, OLA1, OLFML1, OLFML3, OPA1, OR52K2, ORM2, OVCA2, OXCT1, P3H3, P4HA1, P4HA2, P4HB, PA2G4, PABPC1, PAFAH1B2, PAFAH1B3, PAICS, PAIP1, PAK2, PALM2AKAP2, PAPLN, PAPSS1, PAPSS2, PARK7, PARP1, PARP14, PARP9, PASK, PATL1, PBRM1, PC, PCBP1, PCBP2, PCK2, PCNA, PDCD4, PDGFRB, PDHB, PDIA3, PDIA6, PDLIM1, PDLIM2, PDLIM4, PDLIM7, PDP1, PDXK, PEF1, PELP1, PES1, PFDN2, PFDN6, PFKL, PGAM2, PGAM5, PGD, PGGHG, PGK1, PGLYRP2, PGM1, PGM2L1, PGM3, PGM5, PHB2, PHGDH, PHIP, PIGK, PIGR, PIGS, PIK3CD, PIN4, PITHD1, PKLR, PKM, PKP2, PLBD2, PLCG2, PLCH2, PLD3, PLD4, PLEC, PLIN1, PLIN3, PLIN4, PLOD1, PLOD3, PLXDC2, PML, PMPCA, PMVK, PNMA6E, PNN, PNP, PODXL, POGLUT1, POLD1, POLDIP2, POLR1G, POLR2B, POLR2H, POSTN, PPA1, PPA2, PPCS, PPIB, PPL, PPP2R1A, PPP2R5D, PPP4R3A, PRDX1, PRDX3, PRDX6, PRELP, PREP, PRKACA, PRKAR1A, PRKCD, PRKCSH, PRKDC, PRMT1, PRMT5, PROCR, PROS1, PRPF19, PRPF31, PRPF4, PRPF40A, PRPF8, PRPSAP1, PRRC1, PRTN3, PSAT1, PSIP1, PSMA2, PSMA3, PSMA5, PSMA6, PSMA7, PSMB1, PSMB2, PSMB3, PSMB8, PSMB9, PSMC1, PSMC2, PSMC3, PSMC4, PSMC5, PSMC6, PSMD1, PSMD14, PSMD2, PSMD3, PSMD5, PSMD6, PSMD7, PSME1, PSME2, PSME3, PSMG2, PSPC1, PSPH, PTBP1, PTBP2, PTGES3, PTGFRN, PTGIS, PTK2B, PTK7, PTPN6, PTPRC, PTPRCAP, PTPRF, PUF60, PUS7, PYCARD, PYGB, PYGL, PYGM, QARS1, RAB14, RAB1A, RAB1B, RAB21, RAB3GAP2, RAB7A, RABEPK, RACK1, RAD23A, RAD50, RAE1, RALY, RALYL, RAN, RANBP2, RANGAP1, RARS1, RASAL3, RASIP1, RAVER1, RBBP5, RBM12B, RBM14, RBM15, RBM17, RBM25, RBM39, RBM5, RBM8A, RBMX, RBMXL1, RBP1, RBP4, RCC1, RCC2, RCN2, RCSD1, RFC2, RFC4, RFC5, RFTN1, RHOT2, RIC8A, RIN1, RNPEP, RNPS1, RO60, ROBO1, RPA1, RPA2, RPA3, RPF2, RPL11, RPL13, RPL15, RPL18, RPL18A, RPL27, RPL28, RPL35A, RPL6, RPL7, RPL7A, RPL7L1, RPN1, RPRD1A, RPRD1B, RPS10, RPS14, RPS15A, RPS19, RPS2, RPS23, RPS24, RPS28, RPS4X, RPS6, RPS7, RPS8, RPS9, RPSA, RRAGA, RRS1, RSL1D1, RSRC2, RTCA, RTRAF, RUVBL1, RUVBL2, RYR1, S100A11, S100A7, S100A8, S100A9, SACK1H, SAE1, SAFB, SAFB2, SAMD1, SAMD4A, SAMHD1, SAP18, SARS1, SART3, SASH3, SBF1, SBSN, SCARA5, SCCPDH, SCEL, SCFD1, SCIN, SCLY, SCPEP1, SDK1, SEC23B, SEC31A, SEC61A1, SEC62, SELENBP1, SEPTIN1, SEPTIN9, SERBP1, SERPINA1, SERPINA3, SERPINA6, SERPINB1, SERPINB13, SERPINB3, SERPINB4, SERPINB5, SERPINC1, SERPIND1, SERPINF1, SERPING1, SERPINH1, SET, SF1, SF3A1, SF3A3, SF3B1, SF3B2, SF3B3, SF3B4, SF3B6, SFN, SFPQ, SFXN1, SGCA, SGCG, SGSH, SH3PXD2B, SHMT2, SIAE, SIGLEC1, SIPA1, SKIC2, SLC1A4, SLC1A5, SLC25A10, SLC25A13, SLC25A3, SLC25A4, SLC25A40, SLC25A6, SLC2A1, SLC3A2, SLC4A1, SLC4A1AP, SLFN5, SMAD4, SMAD6, SMARCA2, SMARCA5, SMARCB1, SMARCC1, SMARCD2, SMC1A, SMC2, SMC3, SMU1, SND1, SNRNP200, SNRNP40, SNRNP70, SNRPA1, SNRPD1, SNRPD2, SNRPD3, SNRPE, SNU13, SNX18, SNX5, SOD1, SOD2, SOD3, SORD, SP100, SPC24, SPR, SPRR3, SPTA1, SPTAN1, SPTB, SPTBN1, SQSTM1, SRC, SRL, SRP14, SRP68, SRSF1, SRSF10, SRSF2, SRSF4, SRSF6, SRSF7, SRSF9, SSB, SSBP1, SSRP1, STAB1, STAG2, STAT1, STAT3, STIM1, STING1, STK24, STMN1, STMN2, STOML2, STRBP, STT3B, STXBP5, SUCLA2, SUCLG1, SULT2B1, SUOX, SUPT6H, SUSD2, SYNCRIP, SYNE2, SYNM, SYNPO2, SYPL2, SYTL1, TAGLN, TAGLN2, TALDO1, TANC1, TAP2, TAPBP, TARDBP, TARS1, TAS2R13, TBC1D4, TBCA, TBL3, TCAP, TCIRG1, TCL1A, TCP1, TECR, TF, TFCP2, TFG, TFRC, TGFBI, TGFBRAP1, TGM1, TGM2, TGM3, THBS1, THBS2, THEM6, THOC3, THRAP3, THYN1, TIMM44, TIMM50, TINAGL1, TIPRL, TJP1, TK1, TKFC, TKT, TLN1, TMED1, TMED2, TMED5, TMED7, TMEM109, TMEM132A, TMOD4, TMPO, TNC, TNFAIP2, TNNC2, TNNI2, TNNT3, TNPO1, TNPO2, TNS1, TNS2, TNXB, TOLLIP, TOMM20, TOMM40, TOMM70, TOP2A, TOP2B, TP63, TPD52, TPI1, TPM2, TPP1, TPPP3, TPR, TPRKB, TRA2A, TRA2B, TRAP1, TRIM28, TRIM29, TRIM72, TRIP12, TRMT6, TRUB1, TSEN34, TSLIG3A, TSN, TSNAX, TTN, TTR, TUBA1C, TUBAL3, TUBB, TUBB3, TUBB6, TUBB8, TUFM, TXNDC5, TXNL1, TXNRD1, TYMP, U2AF2, U2SURP, UBA1, UBA2, UBA3, UBE2I, UBE2L6, UBE2Q2, UBE2Z, UBE3C, UBP1, UBQLN1, UBR4, UBR5, UBXN7, UCHL1, UCHL5, UCP1, UFD1, UGDH, UGGT1, UMPS, UNC13D, UPF1, UQCRC2, UROD, USO1, USP10, USP14, USP5, USP7, VAC14, VARS1, VASN, VASP, VAT1, VBP1, VCP, VIM, VPS13C, VPS26B, VPS29, VPS35, VPS45, VPS51, VPS52, VSIG10L, VTN, VWA1, VWF, WARS1, WAS, WBP11, WDR36, WDR4, WDR5, WDR77, WIPF1, XAB2, XPO1, XPO7, XRCC5, XRCC6, XRN2, YBX1, YKT6, YLPM1, YWHAB, YWHAG, YWHAH, YWHAQ, ZC3H4, ZFAND6, ZNF185, ZNF462, ZNF512

Column: crc-23-0460_tables_s1-s3_suppst1-st3.xlsx-Table_S2-Gene
Genes (232): ABI3, ACP2, ACTR2, ACTR3, ADGRE5, AGRN, AIFM1, AK2, AKR1A1, AKR1B10, ALDH16A1, ALDH5A1, ALDOA, ANXA6, ARHGDIB, ARL6IP5, ARPC1B, ARPC2, ARPC3, ARPC4, ATP2A1, ATP2A2, BACC1, BIN2, BKGD, BORCS6, BSG, C9, CA9, CANX, CAP1, CAPG, CAPZA1, CAPZA2, CAPZB, CARHSP1, CBR3, CCS, CD74, CDS2, CELF2, CKAP4, CKM, CNDP2, COL12A1, COL6A3, COL7A1, COMMD5, CORO1A, COTL1, COX5B, COX7A2, CR1, CRIP1, CTHRC1, CTNNB1, CTSD, CTSZ, CUL3, CYBC1, DBNL, DCPS, DECR1, DERL1, DOCK2, DOK3, DPP7, DRAP1, DSP, EFHD2, EHD1, EML4, EPRS1, ERP29, ETFA, ETFB, ETHE1, EVL, EZR, FABP5, FASN, FERMT3, FGB, FN1, FNBP1, GALM, GAPVD1, GARS1, GDI2, GGT5, GHDC, GIMAP4, GLUD1, GSTO1, H1-5, HAPLN3, HK1, HLA-A, HLA-DPB1, HLA-DQB1, HLA-DRB4, HM13, HMGB1, HMGB2, HMGCS1, HSP90AA1, HVCN1, IFI16, IL16, INPP5D, IQGAP1, ISYNA1, ITGAM, ITIH1, ITIH2, JUP, KALRN, KATNAL2, KCTD12, KIF2A, KRT16, KRT17, LAP3, LARP1, LASP1, LBR, LCP1, LDHA, LGALS3BP, LGALS7, LHPP, LMNB1, LMNB2, LPA, LSM3, LSM6, LTA4H, MECP2, MGST2, MMP2, MSN, MTMR14, MVP, MXRA5, MYDGF, MYO1G, MZB1, NAMPT, NECAP2, NONO, NOP56, NOP58, NUAK1, NUCKS1, NUDT21, OPA3, PADI4, PALM2AKAP2, PCOLCE, PDCD4, PGM1, PHB1, PLEC, POSTN, PPA1, PPP1R7, PPP6R1, PSMB10, PSMB4, PSMB5, PSMB6, PSMB8, PSMB9, PSMC4, PSMD14, PSME1, PSME2, PTGFRN, PTK7, PTPN6, PTPRC, PTPRCAP, PYGL, RAC2, RFTN1, S100A4, SAMHD1, SARS1, SERPINB9, SF3B2, SH3BGRL3, SNX5, SPCS2, SPN, SPRR3, SPTBN1, SRL, STAG1, SUB1, SUCLG2, SUPT16H, TALDO1, TAPBP, TCEA1, TFAM, THBS1, THRAP3, THUMPD1, THYN1, TLN1, TMEM205, TMPO, TMSB4X, TNC, TNFAIP8, TPP1, TRIM25, TTLL12, TTN, TUBB6, TWF2, UBA1, VARS1, VCAN, WAS, WDR1, WDR37, WDR81, WIPF1, WNK2, XRCC5, YTHDC1

Column: crc-23-0460_tables_s1-s3_suppst1-st3.xlsx-26-peptide_signature-Gene
Genes (26): AGRN, ALDOA, ARL6IP5, ATP2A2, CDS2, CNDP2, CTSZ, DECR1, ERP29, ETHE1, GAPVD1, GARS1, HLA-A, KRT17, LAP3, LMNB1, MMP2, MVP, NOP56, OPA3, PSMB4, S100A4, SPRR3, STAG1, TCEA1, WDR81
